Gene lists read by software from the paper's tables and supplementary files (Rummagene). Names were converted to human gene symbols, whatever the organism studied; row order is not kept.

Genes (21): THY1, PTX3, SLC16A4, ID4, EFEMP1, PAM, COL5A2, TIMP2, GJA1, BCAT1, SPARC, PROCR, DKK3, ACTA2, COL4A2, COL1A1, CYBRD1, PDGFD, TPBG, ARMCX2, MAP1B
Column: ijmsv11p0065.nxml--Gene
Caption: The validation experiment for the 21 HPC-enriched genes showed similar results of microarray (Table **8**)  Microarray data validated by qRT-PCR: the fold change of mRNA expression between HPCs and hepatocytesFold (M ± SD) aPTX3COL5A2COL1A1EFEMP1DKK3ACTA2CD90SLC16A4TPBGMAP1BGJA1CYBRD1BCAT1ARMCX2SPARCID4PROCRPDGFDCOL4A2TIMP2PAM

Paper: PMC3880993
